Paper: PMC2795911
Source: Rummagene, which extracts columns of genes from supplementary tables. Genes are given as human symbols even where the study used another organism, and not in the table's order.

Column: 1753-6561-3-S7-S15.nxml--Physically_closes_gene
Caption: Table **4**  Previously identified non-chromosome 6 loci or regions that contribute to the risk of RASLC22A4RUNX1PADI4PTPN22MHC2TASTAT4TRAF1-C5
Genes (17): TRIB3 PKD1L1 MAD2L1 SMARCA2 SLC39A11 FER TAFA5 ACO1 TRIO AADAC SLC6A15 TMEM163 CDKN2A RIGI FBXL17 SMC3 EPHA4

Column: 1753-6561-3-S7-S15.nxml--Locus
Caption: Table **4**  Previously identified non-chromosome 6 loci or regions that contribute to the risk of RASLC22A4RUNX1PADI4PTPN22MHC2TASTAT4TRAF1-C5
Genes (6): PTPN22 RUNX1 PADI4 SLC22A4 CIITA STAT4
